Paper: PMC10634159
Gene lists read by software from the paper's tables and supplementary files (Rummagene). Names were converted to human gene symbols, whatever the organism studied; row order is not kept.

Column: 40035_2023_Article_384.nxml--Antibody
Caption: (iPSC-derived CNSCs) used for in-vitro experiments were fixed with 4% paraformaldehyde (PFA), permeabilized with 0.**1**  List of antibodies used for immunocytochemistryBDNFGDNFVEGFMAP-2NEUNvGLUTTuj1FOXG1Tbr1SATB2CUX1GFAPanti-Iba16E10
Genes (8): VEGFA SATB2 CUX1 GDNF BDNF GFAP RBFOX3 FOXG1
